Paper: PMC10511817
Gene lists read by software from the paper's tables and supplementary files (Rummagene). Names were converted to human gene symbols, whatever the organism studied; row order is not kept.

Column: mmc2.xlsx-Tab_S4_list_of_genes_from_fig3A-Table_S7_Gene_list_of_Figure_3A
Caption: Supplementary tables
Genes (320): CNOT12, CCDC124, DIS3, CNOT1, SMARCE1, H4C11, PPP2R1A, PPP2CA, ACTR1A, PFDN5, TKT, CYFIP1, H4C1, H4C13, EIF3I, TBL2, H4C3, PKM, MRPL19, ATP2A2, GNAI2, VDAC3, MCM7, KDM1A, EIF3J, SNRPA, RPA2, ANXA1, TRIM25, RANBP2, DNAJC9, MYDGF, COPB1, MRRF, TOMM34, TRIM28, FASTKD4, HSPA1B, NPLOC4, RTRAF, MLEC, COPS2, AARS1, MAPK1, ALDH1A3, SLC3A2, CLTC, NOSIP, MVP, PSMC6, KPNA4, TFRC, PSMC4, HNRNPUL2, TUBA1B, FEN1, ATP6V1E1, PGAM5, RCN2, RPS24, CAVIN1, BANF1, GDA, GNAS, ARCN1, TIMM44, ARHGAP18, NIBAN2, ITGA3, CALM3, RBBP4, PLCB3, MYOF, EIF3F, CBX3, RDX, TXNRD1, DDX17, SLC7A5, VPS35, PALLD, MCM2, ATP6V1B2, ANP32B, CLUH, TRMT10C, DCAF1, SDHB, COPS5, SERBP1, H2AX, PPP1R12A, THUMPD1, VPS26A, PLIN3, CRK, PRDX3, SFN, C1QBP, GFUS, CUL4B, MCM3, ALDH18A1, CLINT1, ERRFI1, MTHFD2, HSPA14, PLEC, IMMT, CYB5R3, PAK2, RPS13, EPHA2, CDC42, NELFA, CYP51A1, RCC1, BSG, PSAT1, FASN, EIF3B, ACTG1, LMNA, FAM120A, PSPC1, ADIRF, CDH1, ANXA5, TSR1, EIF2S2, SYNCRIP, CPOX, GTF2I, EIF4H, NCLN, DFFA, ALYREF, EMG1, SLC1A5, MRPS22, UGDH, HNRNPA0, LMNB1, DDX6, XPNPEP1, CTSB, NSF, CDC73, MCM6, TMED10, ILF2, EIF3A, SNU13, H2BC13, PREP, CDK9, G3BP1, ITGB4, PCYOX1, HSPH1, ACSL3, EIF4G2, ATP2B4, RANBP3, HPCAL1, PHGDH, H4C8, MOGS, LAMTOR1, PDIA4, MAGOHB, CHERP, ENO2, TPD52L2, TUBA1C, RDH11, DHX9, MAP4, DDX39A, PABPC1, H1-2, TMED9, COPS6, SNRPG, COPA, RPA1, DNM2, PAFAH1B2, DDX3X, CTNNB1, LETM1, ACTR2, SLC25A1, DAZAP1, UBAP2L, MRPL12, NASP, CD44, TUBB8, COX7A2L, GNPDA1, PBK, SRRM2, U2AF2, HSPE1, MTHFD1L, RPS27A, TNPO1, G6PD, LONP1, COLGALT1, RAB35, ERLIN1, TM9SF2, UBA1, ACOT7, MSH2, SEC23IP, CD9, SUPT5H, ISOC1, RPRD1B, EPHX1, HDAC1, NANS, IQGAP1, PACSIN2, PTBP1, CTSD, PPID, BAIAP2, EIF3K, ACP1, FBL, KRT19, HP1BP3, TOP1, H4C9, DHX15, HSPA5, UCHL3, PDXK, EZR, MRTO4, COPS3, CTNNA1, RFC5, TRMT1, HMOX1, AP3B1, CSNK2A2, FUS, GPRC5A, ABHD11, DLD, GORASP2, TMED7, TUBB4B, CD81, DCTPP1, NUP93, H4C12, ATP1B1, H4C14, H1-0, PGRMC1, PABPN1, P4HB, CAD, DDX47, DUT, COTL1, VCL, PYCR2, SERPINH1, H4C15, EIF3E, PXN, EIF4A2, NOP56, CAV1, SNRPN, S100A14, PRDX6, DRG1, H4C4, MYL6, AP3D1, EIF4A1, HDAC2, BRIX1, F11R, NOP2, UFD1, MISP, PTMA, MTAP, TIAL1, HNRNPD, H4C5, KHSRP, H4C6, H4C2, RAB8A, SRSF7, LMNB2, ASNS, CTNND1, AGPS, DSTN, EIF3C, EIF1AX, MCM4, GLOD4, DRAP1, SMU1, LRRC47, MTREX, MCM5, EIF3L

Column: mmc2.xlsx-Tab_S4_list_of_genes_from_fig3A-Unnamed_2
Caption: Supplementary tables
Genes (370): MBNL2, EFHD2, FBXW8, PRAME, SLPI, SKIC3, RGMA, KIF1B, MAPK12, IKBKB, SAT1, TMEM150A, SND1, RBSN, APOBEC3F, EPHX2, TRAK1, DOCK9, FHIP1A, ASNS, ZNF483, PRPF40B, KLHL29, RAB36, DNASE2, BORCS8, TBC1D9, FGD2, SYNE3, TRPV6, TTC3, DOCK6, MSMO1, ENTPD5, DNAJB2, TRAF3, ARHGEF4, FSCN2, RIT1, GRAMD1B, ERCC6, KLHL15, RNPC3, KCNC3, SWI5, HELZ2, TMC4, PLTP, PCED1A, DOCK3, RXRA, PPFIBP2, GBF1, MVP, INTS2, SARDH, RARS2, CCSER1, EPS8L1, MTMR11, FRMD8, GCN1, ECH1, CAB39L, CD82, CYTH4, ANO10, PTAFR, RNF38, ZFYVE19, CUL7, CTDSP2, QRICH2, PYGB, GNE, SYNGR3, NFKB2, NEDD8, CEP97, NKTR, STK40, FBXO2, EML2, LAMP3, DHRSX, REL, SDR16C5, HMGCS1, DHCR7, COPA, PCSK9, HSH2D, ATG10, NR2C1, GPR155, RHOV, NRBP2, DEPTOR, PPM1N, FAM124A, PIK3C2B, ZNF846, PXDC1, USP2, KLC1, HDAC6, SEC24A, TMEM61, IFIT2, PTGR1, MTCL1, ADAMTS7, IL1RAP, ACE, UCK1, ATG4D, COX15, ARSK, MAP3K6, ZMIZ1, IDI1, ANKDD1A, PTPN14, SEC24D, SMIM14, THAP6, PARP9, ARK2C, YJU2B, APOBEC3B, FASN, TNNI3, ELF4, RAB11FIP1, SP4, PSMD9, COPG1, GOLGA4, KLHL26, DAPP1, NWD1, KLHL24, SIAH2, MN1, ZC3HAV1, OSBPL5, COL9A3, DCP2, NPAS1, MVD, ALPK1, PPP2R2C, CYREN, TRPM4, PFKFB2, MYH15, CCN2, RIOK3, ATF5, CCNL2, NKX6-1, IRF1, PIAS4, ARG2, CNKSR3, ALOX5, CCDC68, ARSA, ZNHIT2, TNFAIP2, CYS1, DOCK5, SLC41A1, AIF1L, TVP23C, ZNF654, HMGCL, KIAA0513, UNKL, PLA2G4C, MAPK8IP1, MON1B, DEPDC5, SLC8B1, SHANK2, TBC1D8B, BPTF, SERPINA5, EARS2, ASS1, KLHL27, CALCOCO1, CARS1, GCNT3, KIF21B, PTPRB, TJP3, RASSF6, CASTOR2, EDEM3, MLLT3, STK10, ZNF444, OR51I2, BAZ2B, TEP1, DYNLT2B, GAB1, IRF7, AARS1, LCN2, TCP11L2, SERPINF1, SKIC2, NOTCH3, SUSD3, THRA, NCF2, KIAA1328, SLC1A3, SNRPD3, HIPK2, FAM114A1, SLC2A12, PPIL6, EBI3, FOLR1, MORC4, DDX39B, PTPDC1, GRID2IP, SGSM1, AP1S2, SLAIN2, STING1, C11orf65, DTD1, PITPNM1, ZXDB, ZNF585B, GRAMD1C, TENT5A, PPARA, LIPG, IL18R1, SEL1L, TNRC6B, RC3H1, ARAP1, ARHGEF40, BRSK1, UNC119B, ARRDC4, VASH1, UBR2, ZNF30, BBS2, PLK3, DBP, OTUD3, GPAT4, HECTD4, LTK, GOLGA2, MBD5, UBXN11, GLCCI1, FRK, MPND, HEATR5B, RTBDN, ADCY9, PPL, MNT, SMIM3, SMARCD3, TSC22D3, RNF217, ZNF674, TRIM5, APOL6, KDM5D, SERPINB7, WWC3, TMED1, RBM14, HSPBAP1, ICAM1, XPNPEP3, CAMK1, ABTB1, SBNO2, NBEA, ACSS2, HSPG2, GSDMB, RFX2, PRRC1, CACNA1G, RFX3, CLDN12, FAM168A, TCAF1, PIGB, CASP9, RND3, LOXL2, DYNC1LI2, RALGPS1, ARMH1, UPF3A, INSIG1, MKRN1, SGMS1, ZNF33A, ATF3, COL4A3, FLNB, SERPINA1, DESI2, DDIT3, SH3PXD2A, VCP, ZNF609, PRDM15, MT-ATP6, RNF10, EVL, MINDY1, FDFT1, PHGDH, ALDOC, PIN4, FKBP11, STAT2, ZNF638, ZNF81, PLEKHO1, NUDT18, KMT2C, KCNK5, RXRB, LIN7A, EEIG1, MAP1B, ACAD10, KLHL30, IFIH1, SPAG4, HEATR5A, SLC46A1, ALS2CL, GPR37, UNC13B, ACACA, SETDB2, SLC22A17, AK7, TLR3, CYP4F3, MYH14, FCSK, RALGAPA2, PDCD6IP, STAT3, FAXC, AGPAT4, TGM2, SREBF2, ZC3H6
